Paper: PMC6975549 (part 9 of 11)
Gene lists read by software from the paper's tables and supplementary files (Rummagene). Names were converted to human gene symbols, whatever the organism studied; row order is not kept.

Column: pcbi.1007607.s008.xlsx-bicalutamide-Unnamed_0
Genes (676): CPLX2, AKR1B15, PMEPA1, NOS2, H4C8, FAM13C, TAGLN3, SGK1, ARHGEF19, CCL28, FCMR, SYNGR3, LDAH, GALNT5, LPIN3, KRT19, NPR3, FGF18, TNN, GLB1L2, CXCL1, PTPN1, TMEM100, HMOX1, APLN, COL4A4, DOCK11, PLCXD3, CTSC, CRLF1, COL2A1, LYPD3, SATB2, GC, TBX1, CEP15, NID2, JAZF1, FREM2, CIDEC, SHISA9, MXRA5, KLHDC4, FNDC1, CATSPERB, SLC39A5, GREM1, CTNNA1, MAP3K5, ARL4A, AOC1, LIPH, PPP1R1B, NQO1, ST6GAL2, HTRA1, SERPINB5, GADD45B, FBP1, F12, IDH2, HLA-DRB5, ANPEP, TMEM47, RERG, HPX, IGFBP5, SERPINB3, ANXA10, ITIH5, CCL24, WLS, EPSTI1, DNASE1L2, TRIM17, SIMC1, CABLES2, CKB, HOXD9, LGMN, PCDHB14, SERPINA5, DENND2D, MEDAG, KLF5, TTC39C, PLBD1, PGAP4, RPS4Y1, TNFAIP6, RGCC, PITX1, TGFBR3, TNFSF10, RPL39L, BRINP3, PLS1, ASPDH, GPR157, FST, ETNPPL, VSTM2B, UGT2A3, PIP, KCTD14, FAM149A, ABCG2, PCDHB10, SERPINB4, IGSF21, TFEC, SFRP5, PRSS3, TMTC1, CXCL3, ATL3, PBDC1, GALNT3, FUT8, PHYHIPL, PRKCA, DIRAS2, SCGB2A2, ASTN1, GPX7, NUAK2, OCA2, SDC2, SH3RF3, GFOD1, ROPN1L, CLDN3, TCIM, FEZ1, COL14A1, NMNAT2, C1QL1, MS4A15, ALPP, RHOV, DPP6, DNAJB13, HBEGF, S100A6, NCAN, FOXG1, TJP2, MUC15, IRX5, LRRC34, CYP2R1, SCUBE2, EGLN3, ORM2, SCN2B, DSE, SNTA1, ADORA3, SEZ6L, TM4SF1, VSTM2L, SLC45A3, ELAPOR1, RASEF, HTR2B, ATP11A, S100P, SST, PXDN, SLC5A8, EVA1C, LRIG1, FN1, HEPACAM, NRK, LYZ, IRX3, TRPA1, IRS2, CASQ1, LRRN4, PDPN, TFPI2, MSX1, FOXF1, NUPR2, PLXNC1, TIMP1, SLC6A8, TSPAN13, PLCG2, WFDC1, SMAD1, IFI27, SLC24A3, TREM1, PLA2G10, ZNF789, NT5E, MAPK8IP1, CDHR1, NAV1, AGR2, CP, GYPC, CYP24A1, EGFL6, NME4, CORO2B, MYO10, ZNF560, TMEM184A, HAS2, C12orf75, ANXA3, KRT6B, BEX1, GALNT12, ZNF521, ATL1, TRERF1, S100A16, CCDC3, ANKRD65, SDR16C5, LAPTM4B, FLRT3, PDCD2L, CMTM7, ID2, DPP4, SFRP1, NRIP3, ATRNL1, P4HA3, FAM107A, FGF1, S100A2, LRRN3, MMP13, C19orf25, CRYAB, GULP1, OPN3, SEMA6A, MMP10, PTX3, CACNA1A, NDNF, KRT86, ZNF600, ST3GAL6, PLEKHN1, GPR137B, BARX2, DKK1, MYOF, CXCL5, KCNK1, KIF12, PPP2R2C, EYA1, DOCK10, PGC, ALPG, C4BPB, IL4I1, INSYN2A, BZW2, PLPP5, FKBP10, SLC12A7, CLMN, PLAAT1, SCEL, IVD, SPINT1, ARSL, SCGB3A2, MAPK15, VSIG1, UBE2E2, CAV1, A2ML1, SBSN, ADAM28, PHGDH, C5, TMOD1, ZNF83, FAM221A, TMSB4Y, HSPA1A, TENM2, PCDH9, KNDC1, FAM162B, SEMA3E, CNKSR3, CD83, DNAJC12, PCDHB9, LRRC3B, NRCAM, VAV3, ASIC1, EVPL, GPRC5C, CHI3L1, CACNB4, HLA-C, COL7A1, MAP2K6, TNFSF11, MGST1, KRT80, BCL11B, POSTN, ANXA5, STK26, TMIGD2, GRIA2, MPC1, ETV7, WSCD1, SERPINI1, PLN, SUSD3, IFITM3, F13A1, STRADB, OCIAD2, CAPN6, FAIM2, VAMP5, SPINK1, LUM, PTGIS, CDC42EP5, TCN1, GPD2, E2F5, ITPKA, KIF5A, SCGB1A1, RNF223, CTSW, CWH43, TM6SF1, DHDH, PLLP, STMN2, NDRG1, TESC, ADORA2B, LY6D, COL10A1, PTN, VIM, TOX2, ATP9A, STOX2, ABHD12, GUCY1B1, DHRS9, SLC7A2, ASPHD2, M1AP, CDKN2A, CTSK, CNTFR, CA8, DNAJA4, PRDX2, CDC42EP3, MT1M, LGALS3, PHACTR3, ACP5, CASP6, ATP6AP1, COXFA4L3, SPRR1A, PROM1, GPR173, FOCAD, PROS1, CCND1, HBB, FILIP1L, CIART, ANKEF1, TCEAL1, TMEM35A, CHGA, ERICH5, TMEM190, ATP1B2, MT1G, CREB5, SYT6, RASSF9, IGFL2, CADPS, GRPR, PDLIM3, SIX1, TRIM36, PEA15, ARTN, CRABP1, KLK6, DES, TSPAN8, SELENOM, EIF1AY, MFSD6L, CTNNA2, CEACAM5, SLC38A4, MATN3, PNOC, HTATIP2, ZNF593, MMP1, CILP2, PNMA8A, CABLES1, FAM43B, MAGEA1, LONRF3, RAB26, ARSD, ENTPD3, CXCR6, CLEC2L, UGT2B7, LGI3, GJB5, TFF2, CARTPT, RTN4RL1, ADM, KCNT2, LRRC32, ZDBF2, SLCO4A1, PLEKHB1, SSTR1, PYCARD, ITGB6, CMKLR2, MCUB, CCL11, COLGALT2, F2R, GPNMB, LDHB, CCL19, KHDRBS3, MACROD2, LRRTM3, RTN1, LRRC31, PROM2, SPOCK1, COL22A1, PRIMA1, ADRA2C, AGTR1, DEFB1, C3, PTPRZ1, TMEM98, OLFM4, MNDA, TFPI, APOF, CA11, PLEKHG4B, KIF5C, PLEKHA5, CPVL, PXMP4, STC1, E2F1, FOSB, MUCL1, ASNS, GLDC, COCH, TFF1, DSG2, WNT10A, KRTDAP, PTGDS, SLAIN1, SULT2B1, CBR3, SNAI2, SLC25A4, SCG5, PDZK1IP1, PI15, SMARCD3, KCNN4, DPYSL3, CRABP2, CHST8, EMB, CHRM3, ETFA, IGF2BP2, PSAT1, ACTG2, MCTP2, LRRTM2, SPATC1L, COL11A1, SYNE4, OMD, CLDN4, PDGFD, GATD3, AFF3, COL9A3, GRIK5, CYBA, CEACAM6, INSYN1, PF4, MAP7D2, EPHX2, GAL, NPM3, PI3, IL1A, CD177, SLC38A1, TFF3, FGFBP2, CLIC3, WT1, PAQR8, DOK2, HERC6, PCDH19, CDCA7L, ZNF256, CLIC5, SAA1, CCL8, MEST, VIPR2, KCNMA1, NPAS2, IQGAP1, HORMAD1, TMPRSS4, SOX21, SERPINA3, AKR1C3, SLC43A1, PLAU, CCNI2, KLRG2, FBN3, HSPA2, MANSC1, PDGFRL, HSPB8, SCT, SPP1, PRAC1, GJB1, C7orf57, ISM1, NEURL1B, TNNC1, GATM, GPRC5A, ELF5, TMSB15A, MARCO, CCL17, FAR2, NPY1R, SLITRK2, CCN2, DTX4, ACTRT3, COL26A1, COL6A3, ALDH2, MX1, HMGN5, CPA4, TPBG, PSTPIP2, CHST9, DSC3, B3GALT1, PCOLCE2, GALNT15, ANO9, PDE6D, ROS1, PKIB, SORL1, ELOVL2, MED11, HOXB2, PARM1, TMEM255A, DZIP1, ASPN, ARHGAP24, DOK5, MAN2A1, LGALS3BP, STX18, TRIB2, PRAME, CA2, SYTL2, CPB1, LXN, IRX4, CCN1, SSBP2, DYNC1I1, OTULINL, CD200, KRT14, IL1B, C6orf15, SPSB2, TMEM141, POU3F3, UNC5CL, DNER, C6, THY1, CCL22, KLHDC7B, FAM181B, GZMA, FGD6, ALDOB, APOBEC3B, ADGRL3, DNAAF11, TRPV4, ZIC1, SLC39A4, PCSK1N, ARMCX5, GZMK, FDCSP, DUSP23, ROBO2, MSLN, SEPTIN11, ARHGDIB, RGS17, CMBL, SELENOP, CALB2, EEF1A2, SNCAIP, CFI, CFD, GPR37, KCNJ16, FDFT1, WIF1

Column: pcbi.1007607.s008.xlsx-veliparib-Unnamed_0
Genes (667): RHBDL2, SNX9, PHGR1, FGF9, KCNB1, TSPYL5, TPSG1, RBPMS2, ALDH1A1, VXN, UNC5A, TUBAL3, GNG11, PSORS1C1, ORM2, MSX2, PRAME, NPY1R, SDS, NEURL1B, FBP1, RPL39L, FGB, COMP, BEX5, ALDH1L2, DPEP1, TMEM59L, ZNF428, CYP4F11, HGD, FHIT, LUM, RPS4Y1, CLDN16, PPP3CA, C8orf48, NTAN1, PRKD1, CSF2RB, PLPP3, FILIP1L, FAM107A, FOXF1, GPR87, ADGRB1, VSTM2B, WTIP, FAN1, ANXA13, SPRR2A, CLSTN2, AQP3, RHCG, IGF2BP2, TSPAN1, APOL1, MRPL23, SMOC1, MOXD1, NKD2, DPYSL4, SHC4, FOXF2, BMP6, DES, TAF12, SFRP4, EDNRB, NKAIN4, SCGB3A2, DUSP23, COL6A3, ASNS, ABHD12B, CLDN3, SAMD14, LMTK3, SCN2A, SMCO4, IFI27, CCDC146, DENND2D, DOCK10, CSAG1, MELK, ETV1, FDCSP, NUP62CL, ACP3, FUCA1, ERP27, HMGN5, FKBP1B, COL8A1, PTGS2, TESC, JCAD, REG1A, STEAP1, ADA, NPTX2, PLA2G12B, UBXN8, SEMA5A, CRYAB, GDA, PCED1B, CXCR6, FAM181A, DLK1, CHST9, ID4, GAD1, RAMP1, P4HA3, GADD45B, OTUD1, IL6, SOX9, GRIK2, GSTA1, MAF, LRRC17, TMSB15A, TRNP1, MAL, DNAJC22, LGI2, CCDC181, PLAC8, THBS1, H2AC25, SFRP1, ARID3A, SHC3, BACE2, CTSB, CYP2S1, CACNA2D1, LRRN1, APOBEC3A, SLIT2, GCH1, NANOS3, PTN, UCHL1, SLC39A11, ADCYAP1R1, MORN5, LTF, PLEKHG4B, MAP2K6, ADRA2A, VSTM2L, IFITM10, CPPED1, PNMA3, GAL, ZFP92, SH3GL2, LGALS3, KRTDAP, OLR1, POU2AF1, ETS2, EMID1, PRSS16, LGI3, DSG3, TFF1, ANGPTL4, SCGB2A1, FREM2, SERPINA5, MMP1, ZNF528, RAET1L, KLF2, SLC35E3, NR5A2, FNIP2, INPP4B, CAV1, RFLNB, FOSB, CEBPD, KRTCAP3, AOAH, CDX1, BRINP3, LRP1B, DIPK1C, HES1, STC1, TNFSF9, NDC80, SYNE4, NCKAP5, CACHD1, S100P, IRX1, TPPP, TMEM100, KPNA7, AOX1, KLK8, FAM167A, SPX, RERGL, STEAP4, INHBB, PYCARD, MAGEA4, CHI3L1, TSPAN33, AKR1C1, TRIM9, C11orf86, BMP7, RAB25, SYCP2, ANPEP, S100A4, LAYN, HSPG2, CD69, PCSK1N, SLAIN1, ULBP1, PNMA8B, GRIA3, GATM, BEX3, TPRG1, CALB2, FAM133A, BTNL9, LCP2, PHGDH, SST, LRRTM4, VCAM1, TCEA3, KRT19, NQO1, MFAP5, RND2, BMP2, CYP1B1, C9orf152, G0S2, STXBP6, DYNLT3, TPSAB1, PRSS8, NBEA, POU5F1, MOCOS, ITGB6, CCNA1, NAV2, FAM20C, GMFG, PBK, STEAP3, PRSS21, PRSS23, C1QL1, ZNF22, TMEM45B, WNT4, SEMA6D, NT5M, C4BPA, PLAA, PSAT1, DOK5, GLYATL2, ADH1C, STUM, LRRC31, ITGBL1, SLFN11, SELENOP, LSR, SPON2, ASTN1, ADGRG2, KRT6B, CCK, GFRA1, AKAP19, GPC5, ARC, THBS2, RAB32, KLK11, CD1A, APOBEC3G, TIMP1, PLAAT4, C6orf52, ANXA10, TESMIN, CXCL14, CAPSL, VNN1, C6, CCL13, TRIM44, UST, PI3, DUSP5, SAMD5, OLIG2, MANEAL, VIM, PDIA2, CCN2, POU3F2, SHROOM3, TNFSF10, SLC30A1, KCNMB4, RAB38, SLITRK6, MS4A8, LIPT2, AGRN, EPSTI1, MYBPC1, SPRR3, ERRFI1, CEP15, KRT7, REEP4, HLA-C, CALY, SLC7A8, DCBLD2, PTGR1, MXRA5, DCDC2, TMPRSS11E, TMPRSS5, PAG1, DHRS2, FFAR2, EFS, MEIS1, PPP1R14A, SYT8, GLDC, MICAL3, CLDN18, LUZP2, C12orf56, MT1F, STMN2, ACP5, CTSW, PCP4L1, CNKSR2, DUSP4, FBXL16, RDH10, HPN, TMEM216, ALDOB, MUC5B, UGT2A3, DNM1, CXCL13, OASL, LRAT, CD9, SH3BGRL, ABCG2, SPINT2, TMTC1, ITGB5, FOXL1, TFF2, GPR162, MECOM, NSUN5, CHAD, CMBL, TUBB6, FGF12, TCEAL3, ARID5B, CCDC152, LGALS1, TFPI, BCAT1, ERMP1, HS6ST2, S100A1, SLC7A5, EREG, TPD52, REG3A, GALNT7, KRT5, CADM2, TFF3, EMILIN2, C1orf54, PLA1A, PLS1, CCL20, HSPA1A, IRX4, NPW, ZNF853, EMP1, SSTR1, PYGL, ALKAL1, LPL, PEA15, NUDT7, GPX1, ANXA6, COL4A2, SEMA5B, PPL, C1QL4, HORMAD1, DNER, ERMN, MPC1, STAP2, RASGEF1A, CHKA, KIRREL2, SPOCK1, EDIL3, HPR, GZMA, ITGAL, MSRB2, MUC6, VWA5A, DHRS9, ZIC5, DCN, MAPK8IP1, NOG, LEFTY1, ATP6V0A4, REN, NUDT11, POU2AF3, CIMIP1, RGCC, FCMR, HAPLN1, TUSC3, EPHX4, HSD11B1, CD96, SLAMF7, POU3F3, IRX3, GAP43, SPINK5, CCNO, VWDE, SCGB1D2, SLC34A2, FN1, PTGER2, AQP5, CFAP90, BMP4, SCN3B, MLKL, HAPLN2, TUBB2A, RHOD, KRT23, GCNT3, CXCL11, MYEF2, ARL4C, SIX1, MME, TMEM255A, MGST1, LMX1B, TPM1, SELENBP1, CXCR4, TNNT1, SERINC2, SLC46A3, RAB26, CLDN2, PSD2, DPP4, USP53, OPTN, KCNK1, PLCL1, BHMT2, OCIAD2, ACTG2, MMP7, SPRR2D, VANGL2, F13A1, CALML5, LMLN, CST6, SFTPA2, TNNI2, EPHA7, TMEM121B, FZD6, FUCA2, CHST2, GMDS, GASK1A, NTRK2, BAK1, RBBP8, IFITM3, CCL2, PACRG, FMO5, SPINK1, COL11A2, RARRES1, ARLN, CACNG4, RALGPS2, CRYM, STRA6, SLC16A3, RDH16, DUOXA1, PLA2G2A, SEMA3A, KCNJ11, SAMHD1, EPB41L4A, RNF208, CADM1, GYPC, SCD, HABP2, CXCL9, COL23A1, CTNND2, RASSF10, CCL19, SYTL2, SLC14A1, CCN5, FAM3D, MFSD6L, OSBPL10, NECTIN3, SOBP, CLDN9, TMEM45A, FOXG1, KIF26B, C19orf33, COL12A1, IGF1R, MAPK4, ISG20, EBF4, DSG2, AKR1C2, PREX2, HEBP1, CLDN10, CFAP53, CMKLR2, ZC2HC1A, PLPP4, AAMDC, ZNF600, APBA2, RAB19, EDN1, CIART, TREM1, LYPLAL1, GSTZ1, RAP1GAP, ASPHD2, DPYSL5, SFTPB, SUCNR1, BNIPL, MAFB, TIMP2, LDHB, SCN3A, PLVAP, DPP6, TMEM171, PCDHB5, LAPTM5, SOSTDC1, ZNF311, PMP2, RB1, TBC1D8, TENT5B, PLN, RCBTB2, FAM171B, CRIP2, AADAC, ANKRD24, PLA2G1B, LRRN4CL, NLGN2, FES, RFK, DOK7, PLEKHG4, ITGB7, SMARCA1, CTLA4, FOXS1, PPP4R4, RAB41, MDFIC, LY6H, LRP3, NPY, ZNF860, HTATIP2, PCYOX1L, TRAF5, CST3, GDF11, TRPS1, ISM1, GAL3ST1, C4BPB, SULT1C4, COL11A1, AGT, MAOA, SYT4, TMEM184A, MKX, LEFTY2, TMEM108, FIGN, CA2, SLC39A2, SERPINE1, UNC5B, RAB34, GEM, CD1D, IGFBP3

Column: pcbi.1007607.s008.xlsx-gefitinib-Unnamed_0
Genes (740): CDX1, ACSL5, HTRA3, WT1, G0S2, NMRK1, AHCYL2, VSNL1, INHBB, CTHRC1, NEFH, SLC60A1, GALNT6, TPM2, ADAMTSL3, CFAP300, UGT8, AGTR1, CCND1, CA11, KRT13, RAB26, APBA1, CLDN1, FBXO32, NRXN3, FAM107A, TCEAL3, SYCP2, GPR19, SOSTDC1, MTMR11, PXDN, PCSK1N, CNIH2, ERVMER34-1, UGT2A3, DENND4C, THBS2, HNF4G, ARK2C, EGR1, LYPLAL1, ZP3, MANBA, RNF130, GOLGA7B, TM4SF18, ACTG2, SDR16C5, SPAG16, TMPRSS11E, BCO1, SFTPB, SLC38A5, SLC7A3, DES, ICA1L, AP1M2, CSAG1, EEF1A2, CHPT1, SLC25A29, SNX7, MLLT3, GP2, ASCL2, CSTA, LBP, SMOC1, ENHO, HOXA9, PIGR, TRIB2, TMPRSS4, TM4SF20, RAB34, CLDN6, TNC, CDCA7L, PSD2, NAPRT, HCLS1, NRCAM, LRRC55, FGB, PTGER4, SLC46A3, PNMA8A, SMPDL3A, ATCAY, DOCK10, SULT2B1, ALPL, S100A9, SPHK1, PRDX2, PDPN, ABCA12, VASH1, GREM1, STMN4, SCGB1D2, HRCT1, MAP7, EPHA7, TMEM45B, WFDC2, TSPAN13, XG, ADA, BPIFB1, DPF1, CYTL1, TGFBR3, BCAN, POU2AF3, EDAR, TMEM47, HTRA1, F13A1, CRYM, RDH16, SLFN11, GJB2, ST6GALNAC2, COL11A1, NUPR2, RBP4, FAM43B, ALOX15B, CD40, MUC1, JUP, PRSS33, MISP, PPM1E, ACP3, APOC1, ARRDC2, KRT23, FST, GJA1, SLC7A7, KRT6A, HOPX, ELOVL2, CXCL1, KCNE3, GCHFR, THBS1, PRAME, SLC1A5, MACROD2, CPXM1, AKR1B10, CMTM3, ITGB5, IGFBP5, RORC, GEM, HIF3A, NXPH1, MICAL1, AQP1, PPL, SFTPD, BMP7, EMB, PIP, LDHB, BMP2, FAN1, COL22A1, SERPINA11, MAGEA4, OLFM1, ARHGEF5, LAMA4, IGFBP3, ID4, TMSB15A, PLA2G1B, E2F7, CRB2, TRIB3, DTNA, MMP10, MT1M, MUC21, ALDH3A1, NRTN, KCND1, PDGFRL, F2RL3, TMEM37, OAS1, MAP6, SLC6A11, ADAMTS2, SEZ6L, MT1E, BEX4, HHIP, NKAIN4, LAMB3, ATRNL1, GSDMC, ABCG1, BICC1, HLA-DRB5, PLPPR4, NLRC5, NCMAP, STEAP1B, SCG5, SORBS2, SECTM1, MUC5B, LAMP5, FOXA3, AOC1, ADCYAP1R1, RIGI, ATP1B2, PMP2, XDH, TM4SF1, NSUN7, PRR15L, CTH, MACIR, LINGO1, GCNT1, HABP2, TFPI2, KRT19, CTSZ, KLK6, KLK5, TUBB2A, IER3, KCNIP1, GFAP, MAP2, APOH, PCK1, DDO, BBOX1, KCTD14, PKP1, GZMM, PCDHB5, NNAT, SFRP1, LY6G5C, SPINT1, TCEAL7, TRPC1, EPB41L2, CMBL, DYNLT3, RAB19, COL6A2, TMLHE, ZNF600, PDZRN4, ANXA2, REN, GADD45G, ANKRD1, RELN, PTPRZ1, IVD, LOX, C2orf72, SBSN, GBP3, JAKMIP2, NTM, ITGBL1, SVIP, SLC7A2, IL20RA, LGALS8, DRP2, TGFBI, ERN2, GLIPR2, PTK7, GPC3, SLITRK3, TCIM, KRT14, NINL, STK31, RNASE6, FUT8, NTS, MAPK7, ANO9, MEGF11, ALPG, CCND2, LRFN1, KCNH2, SERPINI1, COL4A1, ITGB1BP1, EVPL, FAM171B, REG1A, UGT2B15, LRRC61, LGR5, CH25H, STOX2, DSG2, PHGDH, MUC6, CMTM7, KIF14, PRODH, GIMAP2, SMIM24, TSPAN8, CYP2W1, ZBED8, ADRA2C, SDHAF3, TXNRD1, KLF2, APOL3, NME5, CPNE8, NCAM2, NLGN1, PAK3, HLA-G, FBN3, SCGB1A1, SOD3, THY1, HEPACAM2, ODAM, APBB2, ECSCR, PITX2, QPRT, PTPRO, INA, RIBC2, SLC1A3, PCP4, MAP3K1, CFAP276, DLC1, DMRTA2, PEBP4, PPP1R3C, HPSE, MGST1, SLC16A4, CHIT1, LRG1, JAM2, KRT5, C19orf33, JPH2, PRSS21, PIR, IRX4, FOXN3, CHADL, C20orf204, CHRDL2, KLHL13, FGF19, LUZP2, FLRT3, SLC16A12, COL15A1, IFITM2, UNC5A, IGF2BP2, SHANK3, MMP1, TNFRSF11B, ERICH5, VSIG2, SERPINF1, PTHLH, HOXB13, UPK2, ACE2, TSPAN33, C12orf56, CACNA1B, CCNO, RNF128, ZNF227, IGF2BP1, EMID1, RASL11A, PRAC1, PNPLA3, TIMP3, DAPL1, ZYG11A, RAMP1, NID1, ADGRG7, AQP5, PTCH2, PIP5K1B, INHA, SLC15A3, KCNK15, PI16, CXCL17, PPBP, CXCL6, MT1A, FDCSP, HBB, RASSF10, GLCE, ZNF415, MID1, CACNA1A, DACT2, EPHA1, MGLL, TFF1, HOXA7, RASGEF1A, GLDC, LIPH, SKA1, PHACTR2, NANOS3, PLAT, HAUS1, ATP8B1, CHRDL1, RIPPLY3, SST, NUDT10, RTL5, MINDY3, ITGB6, APBA2, ZNF610, GZMB, CST5, NPY1R, GOLGA8A, TMEM252, PCSK5, ASIC3, EGFR, IRX3, GSDMB, BAALC, SLC4A4, TJP3, STK17B, KLK8, CBLC, TNFRSF11A, SORCS3, CHGA, NALCN, CLDN3, MME, PLA2G12B, SPRR1A, SYT8, WDR38, ENPEP, KLK11, NETO2, CHL1, IFI27, PCDH10, SPRR2D, CIDEC, SULT1B1, BMPER, PCDHB15, CRACDL, CXCL13, TFF2, ADAMDEC1, FGFBP1, KLF15, PLAAT4, BEX1, AOAH, REG3A, TMEM117, KIF1A, REC8, NKX3-1, DOCK3, TMEM163, COL18A1, GRHL2, AKAP12, TCEA3, PLVAP, PARM1, CHRM3, CFAP70, CXCL14, RASGRP1, FOLR1, OAT, ZNF22, IGF2BP3, APOA1, ANPEP, LRIG3, TRPV4, FERMT1, GHR, COL17A1, PTGFRN, NOG, TNS4, PLEKHS1, CA12, MAL, MYH11, NECAB2, FAM131B, VWDE, SLC3A1, RGS2, FAM181A, BMP4, NEURL1B, LRRK2, LAD1, RIPK4, AOX1, KATNAL1, BARX2, ALKAL2, GRB7, DSC3, ARID5B, XKR9, DNAJC12, PFKP, HGF, TSPAN2, TNFSF15, GSN, SERP2, AEBP1, CIMAP3, ARC, SLC38A1, MYBL2, HOXB2, HRH1, ZG16B, NDP, SLC25A48, TM4SF4, BRINP3, CCN5, TAC3, ADRB2, S1PR3, GPX7, IDH2, IFI30, MUC2, HAPLN1, VIM, CTNND2, GNG4, S100A6, MT1G, CHI3L1, NAP1L2, TFF3, TF, SERPINE1, HGD, PTGDS, CALY, TYRP1, LYZ, CAPSL, RAB15, TTYH1, ZNF608, COMP, MYL9, IL1A, FAM20C, B3GNT7, LRRN1, RNF182, TMEM88, PITX1, TFAP2C, DOK5, IRX6, SOX8, ZNF521, TPSAB1, FGF12, TMPRSS3, ROBO2, SMIM10, DGAT2, TMEM121, NRN1, MARCO, VGF, PRSS8, ECM2, UCN2, CAVIN3, TSPAN7, CA9, SEMA4A, FMN2, FAM131C, LUM, PTPRK, VNN1, GPRIN2, VSTM2L, ABCB1, SEMA3F, CLIC6, SPRY1, KCNE4, SLC39A6, MAT1A, SYNE2, STK26, SYT9, GPX1, MICU3, SLC25A13, SLC15A1, ZNF682, IRX1, NMI, COL7A1, SOX9, IGFL2, PLAU, C7orf57, ICAM3, PHYHD1, TMEM200B, LY6K, LIFR, GRAMD1B, SPON2, S100A7, CLEC5A, RHOV, CRYAB, GDF15, CALB2, ANKRD30A, FAM20A, SHISA2, CXCR3, KLHL23, MB, BRINP2, VAMP5, AKR1C2, QSOX1, PGF, NCCRP1, ALDH1A1, CABYR, PPP2R2C, CPE, HSD17B2, TRPC6, OAS2, GPM6A, FES, NPTX1, CBR3, FILIP1L, PDIA2, LPXN, TSPYL5, USH1C, KCTD1, ADORA1, ZNF300, TFRC, STAT5A, PAQR6, CELSR1, LGALS2, GRIK2, CYP2B6, ZNF626, SPINT2, WNT11, DLL1, DIO2, SOCS2, OTULINL, LIMCH1, MOCOS, THBD, SACK1G, ORM2, METTL18, KLHL4, VXN, ACSM5, PLBD1, DUSP1, ADRA2A, NMU, SPINK1, SYCE3, RAB41, MUC16, NAPSA, FAP, SLC7A5, HLA-DRA, MOXD1

Column: pcbi.1007607.s008.xlsx-sunitinib-Unnamed_0
Genes (436): SYNE4, CD74, RFLNB, CTPS2, MT1A, FGL1, RASGRP1, ACTN2, EDIL3, BMPER, EBI3, SLPI, ATP8A2, MAGED1, MSH2, BAIAP2L1, F3, STAC2, FN1, RNF130, MEST, PRODH, LRRTM2, DNMT3B, C1QTNF3, WIF1, GPR37, ISM1, PLCB4, POGLUT3, PRELP, PRR18, APOC1, OASL, SCG2, CTNND2, SRGN, CEP15, GALNT13, GDF15, ATCAY, MAGEA4, PLN, PTER, FOXA2, TENM4, FADS1, ZDHHC22, BRINP1, FAM43A, AKR1C2, RNASE6, MOXD1, GDF11, CPNE8, HSH2D, RAMP1, NOL4, APOE, SH3BP5, SULT4A1, BHMT2, PREX1, PENK, SELENBP1, RAB34, NKX2-3, TM4SF1, GRIA1, DIRAS1, LILRB4, P4HA2, TFAP2C, ALDH1A1, CCNI2, GRIK3, PROM1, CNTN1, FAM131C, GABBR2, S100A12, SEZ6L, CCR2, PMP22, KRT19, ZBTB38, FADS3, ZNF883, NEU4, FCN1, ZBTB16, CFTR, DYNLT3, CFL2, BCAN, C16orf54, CACNG4, LRRC10B, COL23A1, CX3CR1, CSF1R, MT1H, RTN1, TBX3, PAMR1, CFI, SST, PSD2, TUSC3, CHN1, GJB2, CMTM7, BASP1, MUC13, SP8, ARSL, GPSM1, BEX2, UST, VGF, SPRR1A, PTPRN2, RAB26, COL11A2, COL22A1, TRIM9, PIEZO1, HOXB2, XAF1, TMT1B, CST2, SULF2, COXFA4L3, GOLM1, SLC44A1, CCT6B, FOLR2, ADAMTS1, PRAME, SIGLEC7, EDA, BMP2, COL1A2, TNNI1, DZIP1, TBC1D12, TENT5A, GRIA3, CYP39A1, PLCXD1, SLC35F1, SYTL2, PLCH1, SULT1B1, TGFBR3, TAC1, PRSS1, IGLL5, TIMP4, GRID1, LRRN2, B4GALNT4, GPRC5C, PI3, MKRN3, FOXF2, ARTN, DUSP4, HTRA3, SLC47A1, HOXB3, DSG2, PCOLCE2, CNTN3, PCSK1N, CTSE, CLIC6, NIBAN1, CLDN18, OPN3, RCOR2, ADCY5, FAM110B, IRX3, CD8B, SAMD13, EPHB1, AK5, CLDN2, DUSP5, KCNT2, ANKRD35, FBP1, BST2, SOWAHA, ADCY3, ZFP82, NME4, FBXL16, DHRS9, ARL4C, S100A6, QPCT, TOP1MT, REG4, SACK1E, BANK1, SORT1, ANO4, IL13RA2, ICAM3, GABBR1, PLPP1, COL9A3, EEF1A2, PLAU, SLITRK6, APOH, OLIG2, MNDA, FLT3, POPDC3, KHDRBS3, CD55, IL1A, TGFBI, CXCR6, CALML3, SPAG4, ITGAL, MMP1, CAAP1, PLBD1, APOBEC3B, IFI27, COCH, TNFRSF11B, NRN1, ZSCAN31, FNDC1, TNFSF10, LAMP5, TTLL7, ACER2, FABP4, GALM, KLK3, CPB1, GPR39, ZNF676, CHIT1, CD69, RHOV, DCN, POMC, CD1C, ODAM, MACC1, PRXL2A, DKK1, CD68, ASCL1, CD200, TM4SF4, CHI3L1, PTAFR, FOLR1, DTNA, UCHL1, ACY3, PXDN, GBP5, MSLN, REG3A, BCAT1, GASK1B, PPARG, GRIA2, PRRX1, CKAP4, NKAIN4, FCGR2B, GRIK2, CENPV, CDH11, CLDN1, PADI2, NECAB2, FGG, ADGRL2, AKR1C1, CMBL, TIAM1, FYN, SOWAHD, SLC14A1, SLC1A2, CYP24A1, JARID2, MARCO, MAP1A, ARHGAP36, INHBB, RNF128, BCL7A, ARHGAP22, HOMER1, CAB39L, A2ML1, LY6H, SLC16A4, SYT1, PHKG1, CST7, KCNK5, AKAP3, HSD17B8, RAB20, POU5F1, COL6A3, DERL3, EFNA5, ITM2A, INA, CPPED1, DPP6, ST6GALNAC1, ABR, TMOD2, C2CD4B, ARHGEF26, EPCAM, MSR1, CA11, CLEC2B, PLEKHB1, UPK3A, HLA-DRA, ACTG2, PRKCB, ZNF671, OMD, DNAJC6, MFSD2A, TFRC, FGFR3, CPVL, FAR2, MMP7, TUBB4A, CD1D, SPON2, ECI1, UGT8, MT1F, TTR, ANXA1, CISH, MAMLD1, BTBD17, NNAT, COL28A1, PSAT1, SERPINE2, ANPEP, GHR, CILP, HOPX, DIRAS3, TBX21, DUSP6, NDN, DEFB1, CLSTN2, ARHGEF19, RRAS, VSIG4, LRP1B, EIF1AY, LGALS1, PRR15, CPXM2, DMBT1, CD9, CACNA1H, NTS, FST, SRPK3, LMO2, SLC6A1, EFEMP1, ID3, BRINP2, CPEB2, BCL11B, BARX1, PNMA3, TACSTD2, LCAT, LYZ, LOXL1, LHFPL4, BEGAIN, SPNS3, TPBG, PLAAT4, GEM, B4GALNT3, FBXO32, CXCL14, TIMP3, SLC16A3, TMEM100, ACP5, TNNT1, STAR, LGALS2, KLF6, UGT2B15, RORB, KBTBD12, DOCK10, GFAP, MYB, CHI3L2, MT3, GMFG, PTPRN, FLRT3, IL1B, BEX1, SRPX, NMB, PRSS21, GSAP, PLPPR2

Column: pcbi.1007607.s008.xlsx-vinorelbine-Unnamed_0
Genes (836): KRT7, C1QL1, PRKG2, ISM1, PUM3, LTBP1, UGT2B7, ITM2A, GATA5, RFLNB, SLFN11, PLEKHB1, SLC44A5, PCDH19, HPS3, TMEM156, PCP4, CRLF1, IL1B, SCGB2A2, PDIA3, CPA3, APLP1, NID2, PLEKHO1, STK33, DCN, S100A4, EDN2, CHI3L1, ZNF711, SLC35F2, FAM149A, HPGDS, BMP7, ACOT4, CCNJL, HSPA4L, APOC1, BCAR3, OBP2B, IFITM2, PKP3, BEX4, CNTN1, MMP11, CYP4B1, ZNF683, KLK5, ADGRG7, SSTR1, TNFRSF19, TMEM98, ZNF331, LGI3, PLIN2, FAP, EIF1AY, LRIF1, TMEM176B, GATA2, NEFH, RCL1, FLRT3, CHST7, MT1A, NTS, CXXC5, TMEM163, CFAP45, KRT86, HLA-G, TRPM8, IFI44L, SLC7A11, HSPB8, PCDHB15, TFPI, MT1E, CXCL17, PCDH17, RPL34, ST6GALNAC1, SOWAHA, HAPLN2, ELAVL2, NEFM, BCHE, NET1, CDH10, SYCP2, SNCA, ANKRD24, CDHR1, PLN, ELF3, GAP43, CD14, SAA1, ZNF467, RERG, AQP11, RFFL, MS4A15, HEBP2, SPEF1, LMX1B, ID4, SYNGR1, MARCO, GPX7, CDCP1, BCL2, MREG, STEAP1, MSX2, MOXD1, ORM1, TMEM171, ID2, FBXO32, MMEL1, CHCHD10, SPMIP5, ZFP82, WDR17, SPRR2A, SLA, STC1, DNM3, LDLR, VTCN1, SPAG6, FST, KRT4, SPTBN1, REC8, FCRL5, PIGR, KCNAB1, P3H2, ITGB6, EML1, FGF19, FCGR2B, ENKUR, SLC7A4, F12, SLAMF9, COL7A1, ZDHHC11, SLC22A3, MICAL1, TLR4, PTGIS, CALML5, KLF15, GNG3, H2BC12, CENPA, TNFSF9, ATP13A4, KIFC3, TCEA3, TMEM132A, CLIP4, LOXL2, SCIN, FUCA2, KRT13, ACTG2, CMKLR2, NKX2-2, CPA6, MCHR1, DCLK2, KLHL4, HOXB2, GPX2, PSAT1, KIF5A, ROBO1, FAM110B, CASC3, CRYBG3, PHGR1, NIBAN1, TFF3, MANEAL, GATA6, CPVL, KIAA1755, CCRL2, COL3A1, NRCAM, ABCB1, SPINT2, RGS10, KLK6, CXADR, HMGCS2, ANGPTL1, PRR18, THNSL2, FAIM2, EVI2B, TRIM29, UBE2E2, CHST15, TFF1, CIMIP1, ZNF883, HTRA1, HCST, MIA, CENPV, BCL2A1, IDO1, G0S2, PIEZO2, F10, PYGL, REG4, CNFN, CDK5R1, RASSF6, ST3GAL6, SLC7A7, C1S, CCN1, BPIFA1, BATF3, TTC39A, BEX3, ATOH8, CCN2, CAPN12, APLN, HCAR1, STOM, DYNLT3, LYZ, CAMP, RHBDL2, CCR4, E2F5, NMB, INSL3, GREM1, GBP3, KLK8, COL10A1, GPR143, COL5A3, MNX1, MISP, MGLL, HLF, CLDN4, LCK, KIF5C, FMOD, THY1, SLC8A3, ARHGAP21, GAL3ST1, NCAM2, AGTR1, TRIB3, SLC30A1, CTHRC1, SACK1E, TBC1D19, ITGBL1, HMOX1, NPY, ARL4C, EVI2A, ERP27, SLC25A48, MOCOS, SMOC1, GPRC5B, CRYAB, NMU, NCAM1, SCGB3A1, PLS1, ROS1, ATP1A2, PGM5, ADH1C, ATAD3B, LY6G6C, MUC17, TGFBI, GPR3, SETD5, PI3, PRICKLE3, NDRG4, RPL22L1, PLA2G2A, HPCA, KCNG1, OLFM4, ID1, GDF11, PTGS2, CEL, SLURP1, FOXE1, PLPP2, CAPG, TDO2, CLEC5A, VRK2, STK26, TTC9, ENAH, CALML3, COL9A3, MPZL2, FAM133A, GABRP, IL1RN, CD68, GALNT13, HDAC1, ICAM3, RRAGD, CPLX2, ABCA12, NHLRC3, HDGFL3, ALOX15, BEX1, TEAD4, PTPRZ1, DOK7, TAGLN2, BCAS1, CPNE1, GPHN, CPB1, ZFPM2, RGS7, CHGA, FAM13C, LRP2, ENPP2, S100A6, NTRK2, ADRA2C, CYP11A1, RAB40B, ASTN2, DDIT4L, SACK1F, CD302, CCNA1, GRPR, PPP1R1B, MEGF6, C6orf141, MAL, SOX4, WSCD1, DCBLD2, TRPV6, IL18R1, GALNT9, ABCG1, DUOX2, EFCAB12, CC2D2A, RNF157, GULP1, DSP, BBOX1, IGFBPL1, PHGDH, GINS4, EFR3B, CDH1, VAMP8, IGIP, SUSD3, PABPC4L, ANO5, SFTPB, COL11A2, GRIK3, ADM5, NALF1, PRSS33, ELOVL2, IGFBP2, NOSIP, CLIC6, SCMH1, FZD1, LYPD1, KRT19, MRPS26, SRPK3, PCOLCE2, CCDC198, ELN, TLR2, ADAM28, COL11A1, TMEM108, ZNF135, USP2, IGFBP3, FGFR3, LMTK1, CCL11, OASL, TMT1B, CKMT2, CBLC, ALCAM, IFI6, NFIB, TM4SF4, TMPRSS13, ZNF469, PAK3, TAC1, STRIP2, LGALS8, PPP1R3C, GBP6, LRRC25, ASPA, LMAN1, FABP4, PARP6, COCH, MGMT, SHCBP1, IGFBP4, NOP56, PHLDB2, GSTA2, PYY, CCDC80, ALB, FGB, FMO3, ARHGAP20, SDR16C5, CLDN2, ZNF518B, ACSM5, RORA, NUPR1, FOXF1, CST2, CASQ1, BIN1, CD38, MESP2, TNFRSF18, LCN2, HORMAD1, KRT14, HMGA2, GMDS, SLC44A3, MFAP2, DLL3, DDX43, TSPYL5, CRABP1, DKK1, CYBA, PRR5L, SCGB1D2, JARID2, ARID3A, NNAT, LXN, AGR2, CHRM1, ESM1, CHST8, ZFP69B, CCDC102B, SAMD9, GABRE, TACSTD2, KCNK15, FNDC4, OPCML, TMEM139, NELL2, RETREG1, SRD5A1, ADCY4, HPR, OCIAD2, WWC1, ACKR4, KRT20, KRT6B, TCIRG1, HEPACAM, ASH2L, GBE1, PPP4R4, P4HTM, TCEAL2, CFH, RNF182, ADAM23, ADAMTS1, POU2AF2, KCNMA1, SPOCK2, IFI30, HTATIP2, SYN2, ANTXR1, LAMA4, SLC16A2, CD36, ZC2HC1A, DNER, SNCAIP, KCNN3, NIPAL1, AOC1, GBP2, ST3GAL1, DMBT1, LRG1, EPS8, PGC, AOC3, SPINK5, APBA2, B4GALNT4, SYTL3, TMEM121B, RNPEP, GZMB, TGIF1, FXYD7, TMEM45B, IRX4, TTC33, ENTPD3, PDE8B, S100A9, PTPN13, SLCO4A1, WNK4, INPP1, IL7R, PIGT, PDLIM3, NME4, PLAU, CD55, SHISA9, PRTFDC1, EOMES, CALY, CEACAM6, ERICH5, CFTR, PPP1R3D, HTRA3, GLB1L2, CD2, IGDCC3, WDR18, ARHGEF9, SOX21, PCSK5, B3GAT1, ADGRB1, KLK10, TPX2, SUSD4, KNTC1, PROM2, ARHGAP24, CPD, CLU, AGR3, E2F7, FILIP1, LAMC3, ROBO2, BST2, GDPD2, PKP1, SLC26A9, ALPG, SERPINB7, GTSF1, GALNT5, SMIM10, CYP24A1, CCL19, RAB31, PRRX1, ANPEP, GNA14, EFNA5, ADGRF5, WNT11, PIP, SPON2, NAV3, ADCY1, TNF, ST6GAL2, MYH7, GSTZ1, ACSL5, ALDH1A1, MASP1, CPNE2, IRX3, CASZ1, AQP7, RAB11FIP1, NECTIN3, SPINK1, CELSR1, KRTDAP, ETV5, DIO1, PIP4P2, EEIG2, PCDHB13, FGFBP1, CDC42EP2, LFNG, CALHM6, MOB3B, ABRACL, DHRS2, COL26A1, CILP2, QDPR, PSMB9, GALE, FAM20C, SLC26A3, PPP1R9A, CDCA7L, RNF128, PRAME, MT1G, HBB, MKRN3, GLDC, CRB2, DRC9, MAP1B, FXYD3, ADGRF1, BANK1, PRAC1, GLRB, CYP17A1, USP43, DYDC2, CEP15, MITF, CA12, LOXL1, FOXP3, ERRFI1, SCGB2A1, MAGEA1, HS6ST2, TCF21, CTSW, ADCY5, DCBLD1, ACTA2, MTERF2, IGF2BP3, CRAT, SLC8A2, ALDH3B1, KCNMB1, HLA-DQB1, DNAJA1, SYTL2, C3orf70, FRMD5, GJB1, SLC43A1, AQP4, CRYM, CAVIN2, SYNDIG1, FHOD3, TRPV4, CCL8, CLPSL1, STEAP4, KBTBD12, ALDH1A3, MPP3, GLIPR1, GAS2, SCRN1, GJB2, S100A11, WASF3, GPR19, GLOD5, FAM3D, MUC4, SOX8, MUC6, SLC8A1, ITIH2, AKAP6, GAL, GSTA1, GALM, VSIG2, NEXMIF, PSD3, VGLL1, DES, SLC1A1, KYNU, SCD, NME3, UST, TGFA, SFRP5, MRAP2, CELF3, SLC22A17, H2BC21, AARD, ILDR1, PDIA5, TENT5A, CXCL13, SELENOM, HLA-B, ONECUT2, CHST4, STEAP1B, TMEM216, NR0B1, SYNGR3, HTR2B, CD163, HSP90AA1, FOCAD, GBP5, SYT8, MAGEA4, GNG4, VGLL3, CLIP3, ARHGAP18, PHLDA1, SDK2, MCTP1, OLIG2, FGGY, NIM1K, NTNG2, TMEM270, GPNMB, RAB12, ASAP3, AMDHD1, TENM4, P4HA2, RBM47, COL2A1, OLFML2B, CPPED1, FERMT3, UCP2, GP2, GSC, CHAD, TMC4, RAB19, CTSE, OLIG1, TTYH1, LDLRAP1, ZMYND12, NDN, FZD3, PBK, KRT5, RADX, SERPINA6, PXMP4, KHDRBS3, POSTN, ACKR1, FDCSP, TMIE, TSPAN1, LRRC32, KRTCAP3, BATF2, CADPS, SHISAL1, SEMA3D, PRSS21, ASTN1, RAB34, NLGN4X, CFAP141, AOAH, HSD17B3, HSD17B8, NAPSA, C2CD4A, SLC9A9, PRR29, GFRA1, ACP6, SFRP2, CLDN10
